Paper: PMC10696604
Gene lists read by software from the paper's tables and supplementary files (Rummagene). Names were converted to human gene symbols, whatever the organism studied; row order is not kept.

Column: pr3c00484.nxml--gene_names
Caption: CaMK2 proteins were expressed at downregulation, which confirms their alterations induced by pesticide treatment. **Table 1**  Protein Expression Profile of ANXA1 and CaMK2aANXA1CAMK2ACAMK2DCAMK2GCAMK2B
Genes (5): CAMK2D, CAMK2G, CAMK2A, CAMK2B, ANXA1
